Paper: PMC12143799
Source: Rummagene, which extracts columns of genes from supplementary tables. Genes are given as human symbols even where the study used another organism, and not in the table's order.

Column: mmc2.docx-1-Primers_name
Genes (18): DNA2 FEN1 HELQ HMGB1 LIG1 MPG NEIL3 PARP1 PCNA POLD1 POLD3 POLE POLE2 POLE3 RECQL4 RPA1 TDG UNG
